Paper: PMC6434895
Source: Rummagene, which extracts columns of genes from supplementary tables. Genes are given as human symbols even where the study used another organism, and not in the table's order.

Column: 12906_2019_Article_2471.nxml--Group
Caption: by calculating four features: degree,betweenness,closeness and K-coreness. We showed the major hubs in Fig. **3**  The 62 major targets information of P-P networkIL6EGFRJUNBCL2HSP90AA1ATMJAK2PIK3CDERBB2BIRC5IL1BPTPRCMAPK11IL10CXCR4APPCHUKPOU5F1CDK5ABCG2IGF2RCDKN1BALKCBLTACR1WT1ELF3CCND2MAOATIMP1KIF11CDC16NOS1DNMT3BPLCG1POU2AF1XIAPANAPC10RUNX1WDFY2CDC25ADRD2CASP8CDK3PTPN2MLH1WEE1NCAM1CASP9TLR3CXCL2HTR1ASMAD7TCF4JAK3IL2RATYK2CDC14ACDK9PSEN1APOBCXCL13
Genes (18): ALOX5, ANAPC10, APOB, BCL10, BCL2, CCL27, CDC14A, CDK9, ELOA2, IL10RA, IL12A, IL1R1, MAP3K4, MAPK11, PDCD4, PDGFC, TCF4, TFAP2A

Column: 12906_2019_Article_2471.nxml--Gene_name
Genes (62): ABCG2, ALK, ANAPC10, APOB, APP, ATM, BCL2, BIRC5, CASP8, CASP9, CBL, CCND2, CDC14A, CDC16, CDC25A, CDK3, CDK5, CDK9, CDKN1B, CHUK, CXCL13, CXCL2, CXCR4, DNMT3B, DRD2, EGFR, ELF3, ERBB2, HSP90AA1, HTR1A, IGF2R, IL10, IL1B, IL2RA, IL6, JAK2, JAK3, JUN, KIF11, MAOA, MAPK11, MLH1, NCAM1, NOS1, PIK3CD, PLCG1, POU2AF1, POU5F1, PSEN1, PTPN2, PTPRC, RUNX1, SMAD7, TACR1, TCF4, TIMP1, TLR3, TYK2, WDFY2, WEE1, WT1, XIAP
